Paper: PMC8584843
Gene lists read by software from the paper's tables and supplementary files (Rummagene). Names were converted to human gene symbols, whatever the organism studied; row order is not kept.

Column: jcm-10-05165.nxml--Gene_Name
Caption: samples, led to the identification of 30 proteins with significantly changed levels after PE (**Table 2**)  Differential expression analysis based on 91 proteins with imputation of missing values and adjusted for multiple comparisonsLog Fold ChangeIGHA1LCN1LYZALBVCPTYMPTUBA1BA2ML1EPPK1SERPINB4TUBB4BMYH9EEF1A1P5EEF2IGHG1LGALS7ENO1TPI1PGK1RPLP2S100A9PKMLCN2ATP5BC3GSTP1AHNAKSERPINB3S100A7HSP90AA1
Genes (27): A2ML1 AHNAK ALB ATP5F1B C3 EEF2 ENO1 EPPK1 GSTP1 HSP90AA1 LCN1 LCN2 LGALS7 LYZ MYH9 PGK1 PKM RPLP2 S100A7 S100A9 SERPINB3 SERPINB4 TPI1 TUBA1B TUBB4B TYMP VCP
